Gene lists read by software from the paper's tables and supplementary files (Rummagene). Names were converted to human gene symbols, whatever the organism studied; row order is not kept.

Genes (7): MRPL1, MRPL16, MRPL21, MRPL3, MRPL4, MRPL9, MRPS11
Column: TPJ-112-309-s001.xlsx-S1-mito_Rib_Waltz_2019
Caption: that is enriched in Rm‐IP compared to both Cm‐IP and Rt‐IP (Figure 1c,d, Table **S1**)  Table S1. Enriched proteins in co‐immunoprecipitations from FLAG‐RPL18 mitochondria. Table S2. Enriched proteins in FMT co‐immunoprecipitations from inflorescences mitochondrial extracts. Table S3. Enriched proteins in FMT co‐immunoprecipitation from seedling mitochondrial extracts. Table S4. Enriched proteins in FMT co‐immunoprecipitation from seedling total extracts after formaldehyde crosslinking. Table S5. Comparison of mitochondrial proteome in fmt and Col0 seedlings. Table S6. DNA constructs and plasmids. Table S7. oligonucleotides used in qPCR and RT‐qPCR  Click here for additional data file

Genes (30): RACK1, RPL10, RPL10A, RPL11, RPL13, RPL18, RPL18A, RPL19, RPL23, RPL23A, RPL28, RPL3, RPL35A, RPL4, RPL8, RPL9, RPLP0, RPS11, RPS18, RPS2, RPS20, RPS21, RPS27, RPS3A, RPS4X, RPS5, RPS6, RPS8, RPS9, RPSA
Column: TPJ-112-309-s001.xlsx-S2-cytoRib_Salih_2020

Genes (25): RACK1, RPL10A, RPL14, RPL18, RPL18A, RPL23, RPL23A, RPL24, RPL26, RPL27A, RPL28, RPL32, RPL34, RPL36, RPL37A, RPL7A, RPS15, RPS16, RPS18, RPS20, RPS23, RPS26, RPS27, RPS3A, RPS5
Column: TPJ-112-309-s001.xlsx-S3-cyto_Rib_Salih2020

Genes (32): RACK1, RPL10, RPL10A, RPL14, RPL18, RPL18A, RPL23, RPL23A, RPL26, RPL27, RPL27A, RPL28, RPL32, RPL34, RPL35, RPL36A, RPL37, RPL38, RPL7A, RPS13, RPS17, RPS18, RPS19, RPS20, RPS21, RPS23, RPS24, RPS26, RPS28, RPS29, RPS3A, RPS5
Column: TPJ-112-309-s001.xlsx-S4-cyto_RIB_Salih_2020

Paper: PMC9826127
